Source: Rummagene, which extracts columns of genes from supplementary tables. Genes are given as human symbols even where the study used another organism, and not in the table's order.

Genes (9): DNMT1, DNMT3B, DUSP4, EGFR, FANCG, KLF4, MT-CO2, PDE3A, TNFRSF1B
Column: v1.xml-Table_1-Antibody; v1.xml-Table_2-Unnamed_0

Paper: PMC5891376
